Paper: PMC4083356
Gene lists read by software from the paper's tables and supplementary files (Rummagene). Names were converted to human gene symbols, whatever the organism studied; row order is not kept.

Column: v1.xml-Table_2-GeneName
Genes (20): ARSD CHST2 COL10A1 CYP1A2 DDX3Y EIF1AY KDM5D KLHL34 NLGN4Y PEX7 PTPRG RPS4Y1 RPS4Y2 SV2B TSPAN13 TXNDC12 USP9Y UTY ZFY ZSCAN4

Column: v1.xml-Table_4-Gene
Genes (5): EIF1AY KDM5D PTPRG UTY ZFY

Column: v1.xml-Table_5-Gene
Genes (8): CYP4F12 GLS HMBS PTPRG RRAGD SLC5A1 TNFRSF19 TPD52L1
